Paper: PMC11711664 (part 4 of 4)
Gene lists read by software from the paper's tables and supplementary files (Rummagene). Names were converted to human gene symbols, whatever the organism studied; row order is not kept.

Column: 41598_2025_85366_MOESM5_ESM.xlsx-Common_MRGs-46_common_elements_in_GSE42568_GSE21510_GSE18842_and_MRGs
Genes (46): ACAA2, ACACB, AHCY, ARG2, ASNS, ASPA, AURKA, BCAT1, CA4, CDK1, CITED2, CTPS1, DEPDC1, DHFR, DNMT3B, DSC2, EGFR, EGLN3, GART, GCLM, GGCT, GPX3, HMMR, HNMT, HPGD, KIF20A, LRPPRC, MAOA, MAOB, MGLL, MSRA, NME1, PAICS, PAPSS2, PC, PDK4, PFKP, PKM, POLR1B, PPAT, PTPRG, RRM2, SDC1, SLC7A11, TDO2, VCAN

Column: 41598_2025_85366_MOESM6_ESM.xlsx-COMBINED_ALL_PATHWAYS_GENES-Unnamed_0
Genes (1024): AADAT, AARS1, AARS2, AARSD1, AASDH, AASDHPPT, AASS, ABAT, ABCB6, ABCB7, ACAA1, ACAA2, ACACA, ACACB, ACAD8, ACADL, ACADM, ACADS, ACADSB, ACADVL, ACAT1, ACAT2, ACCS, ACCSL, ACLY, ACMSD, ACO1, ACO2, ACOT12, ACOT2, ACOT8, ACOX1, ACSL1, ACSL4, ACSL5, ACSM3, ACSS1, ACSS2, ACY1, ACYP1, ACYP2, ADA, ADCY1, ADCY10, ADCY2, ADCY3, ADCY4, ADCY5, ADCY6, ADCY7, ADCY8, ADCY9, ADH1C, ADH7, ADHFE1, ADI1, ADIPOR2, ADK, ADORA2B, ADPRM, ADSL, ADSS1, ADSS2, AFG3L2, AFMID, AGL, AGMAT, AGRN, AGXT, AGXT2, AHCY, AHCYL1, AHCYL2, AIFM1, AK1, AK2, AK3, AK4, AK5, AK7, AKR1A1, AKR1B1, ALAD, ALAS1, ALAS2, ALDH18A1, ALDH1A1, ALDH1B1, ALDH2, ALDH3A1, ALDH3A2, ALDH4A1, ALDH5A1, ALDH6A1, ALDH7A1, ALDH8A1, ALDH9A1, ALDOA, ALDOB, ALDOC, ALG1, ALLC, ALPG, ALPI, ALPL, ALPP, AMD1, AMDHD1, AMPD1, AMPD2, AMPD3, AMT, ANG, ANGPTL4, ANKZF1, ANPEP, AOC2, AOC3, APEX1, APIP, APRT, AQP7, ARG1, ARG2, ARHGAP11B, ARPP19, ART4, ARTN, ASL, ASNS, ASNSD1, ASPA, ASPG, ASPNAT, ASRGL1, ASS1, ATCAY, ATF4, ATIC, ATP1B1, ATP2B4, ATP5F1A, ATP5F1B, ATP5F1C, ATP5F1D, ATP5F1E, ATP5MC1, ATP5MC2, ATP5MC3, ATP5ME, ATP5MF, ATP5MG, ATP5PB, ATP5PD, ATP5PF, ATP5PO, ATP6AP1, ATP6V0B, ATP6V0C, ATP6V0E1, ATP6V1C1, ATP6V1D, ATP6V1E1, ATP6V1F, ATP6V1G1, ATP6V1H, ATP7A, AUH, AURKA, AZIN1, AZIN2, B3GALT6, B3GAT1, B3GAT3, B3GNT3, B4GALT1, B4GALT2, B4GALT4, B4GALT7, BAAT, BAX, BBOX1, BCAT1, BCAT2, BCKDHA, BCKDHB, BCKDK, BDH2, BHMT, BHMT2, BIK, BLMH, BLVRA, BMPR1B, BPHL, BPNT1, CA2, CA4, CA6, CACNA1H, CAD, CANT1, CAPN5, CARNMT1, CARNS1, CARS1, CARS2, CASP6, CASP7, CBR1, CBR3, CBS, CD1D, CD36, CD44, CDA, CDK1, CDO1, CEL, CENPA, CHDH, CHPF, CHPF2, CHST1, CHST12, CHST2, CHST4, CHST6, CIDEA, CITED2, CLDN3, CLDN9, CLN3, CLN6, CMPK1, CMPK2, COG2, COL5A1, COPB2, COX10, COX11, COX15, COX17, COX4I1, COX5A, COX5B, COX6A1, COX6B1, COX6C, COX7A2, COX7A2L, COX7B, COX7C, COX8A, COXFA4, CPOX, CPS1, CPT1A, CPT2, CRAT, CRYM, CRYZ, CS, CSAD, CTH, CTNS, CTPS1, CTPS2, CXCR4, CYB5A, CYB5R3, CYC1, CYCS, CYP1A1, CYP4A11, CYP4A22, D2HGDH, DALRD3, DAO, DARS1, DARS2, DBT, DCK, DCN, DCT, DCTD, DDAH1, DDAH2, DDC, DDIT4, DDO, DECR1, DEPDC1, DERA, DGLUCY, DGUOK, DHCR24, DHFR, DHFR2, DHODH, DIO1, DLAT, DLD, DLST, DMGDH, DNMT1, DNMT3A, DNMT3B, DNMT3L, DPEP1, DPYD, DPYS, DPYSL4, DSC2, DTYMK, DUT, EARS2, ECD, ECH1, ECHS1, ECI1, ECI2, EFNA3, EGFR, EGLN3, EHHADH, ELF3, ELOVL5, ENO1, ENO2, ENO3, ENOPH1, ENOSF1, ENPP1, ENPP3, ENTPD1, ENTPD2, ENTPD3, ENTPD4, ENTPD5, ENTPD6, ENTPD8, EPHX1, EPRS1, ERO1A, ERP29, ETFA, ETFB, ETFDH, EXT1, EXT2, FABP1, FABP2, FAH, FAM162A, FARS2, FARSA, FARSB, FASN, FBP1, FBP2, FDX1, FH, FHIT, FKBP4, FMO1, FN3K, FPGS, FTCD, FUT8, FXN, G0S2, G6PD, GABARAPL1, GAD1, GAD2, GAL3ST1, GALE, GALK1, GALK2, GAMT, GAPDHS, GARS1, GART, GATB, GATC, GATM, GCAT, GCDH, GCH1, GCLC, GCLM, GCSH, GDA, GFPT1, GFPT2, GFUS, GGCT, GGH, GGT1, GGT5, GGT6, GGT7, GLCE, GLDC, GLO1, GLRX, GLS, GLS2, GLUD1, GLUD2, GLUL, GLYAT, GLYATL1, GLYATL1B, GLYCTK, GMPPA, GMPPB, GMPR, GMPR2, GMPS, GNE, GNMT, GNPDA1, GOT1, GOT1L1, GOT2, GPC1, GPC3, GPC4, GPD1, GPD2, GPI, GPR87, GPT, GPT2, GPX1, GPX2, GPX3, GPX4, GPX5, GPX6, GPX7, GRHPR, GRPEL1, GSR, GSS, GSTA1, GSTA2, GSTA3, GSTA4, GSTA5, GSTK1, GSTM1, GSTM2, GSTM3, GSTM4, GSTM5, GSTO1, GSTO2, GSTP1, GSTT1, GSTT2, GSTZ1, GUCY1A1, GUCY1A2, GUCY1B1, GUCY2C, GUCY2D, GUCY2F, GUK1, GUSB, GYS1, GYS2, H2AZ1, H6PD, HAAO, HACL2, HADH, HADHA, HADHB, HAGH, HAGHL, HAL, HAO1, HAO2, HARS1, HARS2, HAX1, HCCS, HDC, HDLBP, HGD, HIBADH, HIBCH, HK2, HMGCL, HMGCLL1, HMGCS1, HMGCS2, HMMR, HNF4A, HNMT, HOGA1, HOMER1, HPD, HPDL, HPGD, HPRT1, HS2ST1, HS6ST2, HSD17B10, HSD17B11, HSD17B4, HSD17B7, HSDL2, HSP90AA1, HSPA5, HSPA9, HSPH1, HTRA2, HYKK, IARS1, IARS2, ICMT, IDH1, IDH2, IDH3A, IDH3B, IDH3G, IDI1, IDO1, IDO2, IDUA, IER3, IGFBP3, IL13RA1, IL4I1, IMMT, IMPDH1, IMPDH2, INMT, INS, IRS2, ISCA1, ISCU, ISG20, ITPA, IVD, IYD, KARS1, KDELR3, KIF20A, KIF2A, KMO, KMT5A, KYAT1, KYAT3, KYNU, LAP3, LARS1, LARS2, LCT, LDHA, LDHAL6A, LDHAL6B, LDHB, LDHC, LDHD, LGALS1, LGSN, LHPP, LHX9, LOC102724560, LRPPRC, LRRC47, LTC4S, MAOA, MAOB, MARS1, MARS2, MAT1A, MAT2A, MAT2B, MCCC1, MCCC2, MCEE, MDH1, MDH2, ME1, ME2, ME3, MECP2, MED24, MERTK, MET, METAP1, MFN2, MGLL, MGST1, MGST2, MGST3, MIF, MIOX, MIX23, MLYCD, MMUT, MPC1, MPI, MPST, MRI1, MRPL11, MRPL15, MRPL34, MRPL35, MRPS11, MRPS12, MRPS15, MRPS22, MRPS30, MSRA, MTAP, MTHFD1, MTHFD2L, MTHFR, MTHFS, MTR, MTRF1, MTRR, MTX2, MXI1, NAGS, NANP, NARS1, NARS2, NASP, NBN, NCAPH2, NDP, NDST3, NDUFA1, NDUFA2, NDUFA3, NDUFA5, NDUFA6, NDUFA7, NDUFA8, NDUFA9, NDUFAB1, NDUFB1, NDUFB2, NDUFB3, NDUFB4, NDUFB5, NDUFB6, NDUFB7, NDUFB8, NDUFC1, NDUFC2, NDUFS1, NDUFS2, NDUFS3, NDUFS4, NDUFS6, NDUFS7, NDUFS8, NDUFV1, NDUFV2, NDUFV3, NIT2, NME1, NME1-NME2, NME2, NME3, NME4, NME5, NME6, NME7, NNT, NOL3, NOS1, NOS2, NOS3, NOX4, NOXRED1, NPR1, NPR2, NQO2, NR1H4, NSDHL, NT5C, NT5C1A, NT5C1B, NT5C2, NT5C3A, NT5E, NT5M, NTHL1, NUDT2, NUDT5, NUDT9, OAT, OCA2, ODC1, OGDH, OGDHL, OPA1, OPLAH, OSTC, OTC, OXA1L, P4HA1, P4HA2, PAH, PAICS, PAM, PAPSS1, PAPSS2, PARK7, PARS2, PAXIP1, PC, PCBD1, PCBD2, PCCA, PCCB, PCK1, PCK2, PDE10A, PDE11A, PDE1A, PDE1B, PDE1C, PDE2A, PDE3A, PDE3B, PDE4A, PDE4B, PDE4C, PDE4D, PDE5A, PDE6A, PDE6B, PDE6C, PDE6D, PDE6G, PDE6H, PDE7A, PDE7B, PDE8A, PDE8B, PDE9A, PDHA1, PDHA2, PDHB, PDHX, PDK3, PDK4, PDP1, PEPD, PFAS, PFKFB1, PFKL, PFKM, PFKP, PGAM1, PGAM2, PGD, PGK1, PGLS, PGM1, PGM2, PHB2, PHGDH, PHKA2, PHYH, PIPOX, PKLR, PKM, PKP2, PLOD1, PLOD2, PLOD3, PM20D1, PMM2, PMPCA, PNP, PNPT1, POLA1, POLA2, POLD1, POLD2, POLD3, POLD4, POLE, POLE2, POLE3, POLE4, POLR1A, POLR1B, POLR1C, POLR1D, POLR1E, POLR1H, POLR2A, POLR2B, POLR2C, POLR2D, POLR2E, POLR2F, POLR2G, POLR2H, POLR2I, POLR2J, POLR2J2, POLR2J3, POLR2K, POLR2L, POLR3A, POLR3B, POLR3C, POLR3D, POLR3F, POLR3G, POLR3GL, POLR3H, POLR3K, POR, PPARA, PPAT, PPFIA4, PPIA, PPP2CB, PRDX3, PRDX6, PRIM1, PRIM2, PRODH, PRODH2, PRPS1, PRPS1L1, PRPS2, PRUNE1, PSAT1, PSMC4, PSME1, PSPH, PTPRG, PTS, PYCR1, PYCR2, PYCR3, PYGB, PYGL, QARS1, QDPR, QRSL1, QSOX1, RAP1GDS1, RARS1, RARS2, RBCK1, RBKS, RDH11, RDH16, REEP6, RETSAT, RHOT1, RHOT2, RIDA, RIMKLA, RIMKLB, RPE, RPEL1, RPIA, RRAGD, RRM1, RRM2, RRM2B, S100A10, SAP30, SARDH, SARS1, SARS2, SCLY, SDC1, SDC2, SDC3, SDHA, SDHB, SDHC, SDHD, SDS, SDSL, SEPHS1, SEPHS2, SERINC1, SERINC3, SERINC5, SHMT1, SHMT2, SIRT4, SLC16A2, SLC16A3, SLC1A3, SLC22A5, SLC25A10, SLC25A11, SLC25A12, SLC25A13, SLC25A2, SLC25A20, SLC25A21, SLC25A3, SLC25A4, SLC25A44, SLC25A5, SLC25A6, SLC35A3, SLC37A4, SLC38A1, SLC39A8, SLC45A2, SLC7A11, SLC7A7, SMS, SOD1, SOX9, SPAG4, SPR, SRD5A3, SRM, SRR, STC1, STC2, STMN1, SUCLA2, SUCLG1, SUCLG2, SUPV3L1, SURF1, TALDO1, TARS1, TARS2, TARS3, TAT, TCIRG1, TDO2, TFF3, TGFA, TGFBI, TH, THAP4, THNSL2, TIMM10, TIMM13, TIMM17A, TIMM50, TIMM8B, TIMM9, TK1, TK2, TKT, TKTL1, TKTL2, TMLHE, TOMM22, TOMM70, TP53INP2, TPBG, TPH1, TPH2, TPI1, TPST1, TRDMT1, TTC36, TXN, TXNDC12, TXNRD1, TXNRD2, TYMP, TYMS, TYR, UBE2L6, UCK1, UCK2, UCKL1, UCP2, UGDH, UGP2, UMPS, UPB1, UPP1, UPP2, UPRT, UQCR10, UQCR11, UQCRB, UQCRC1, UQCRC2, UQCRFS1, UQCRH, UQCRQ, URAD, UROC1, UROD, UROS, VARS1, VARS2, VCAN, VDAC1, VDAC2, VDAC3, VEGFA, VLDLR, VNN1, WARS1, WARS2, XDH, XYLT2, YARS1, YARS2, YWHAH, ZNF292

Column: 41598_2025_85366_MOESM6_ESM.xlsx-glycolysis-ABCB6
Genes (199): ADORA2B, AGL, AGRN, AK3, AK4, AKR1A1, ALDH7A1, ALDH9A1, ALDOA, ALDOB, ALG1, ANG, ANGPTL4, ANKZF1, ARPP19, ARTN, AURKA, B3GALT6, B3GAT1, B3GAT3, B3GNT3, B4GALT1, B4GALT2, B4GALT4, B4GALT7, BIK, BPNT1, CACNA1H, CAPN5, CASP6, CD44, CDK1, CENPA, CHPF, CHPF2, CHST1, CHST12, CHST2, CHST4, CHST6, CITED2, CLDN3, CLDN9, CLN6, COG2, COL5A1, COPB2, CTH, CXCR4, CYB5A, DCN, DDIT4, DEPDC1, DLD, DPYSL4, DSC2, ECD, EFNA3, EGFR, EGLN3, ELF3, ENO1, ENO2, ERO1A, EXT1, EXT2, FAM162A, FBP2, FKBP4, FUT8, G6PD, GAL3ST1, GALE, GALK1, GALK2, GAPDHS, GCLC, GFPT1, GFUS, GLCE, GLRX, GMPPA, GMPPB, GNE, GNPDA1, GOT1, GOT2, GPC1, GPC3, GPC4, GPR87, GUSB, GYS1, GYS2, HAX1, HDLBP, HK2, HMMR, HOMER1, HS2ST1, HS6ST2, HSPA5, IDH1, IDUA, IER3, IGFBP3, IL13RA1, IRS2, ISG20, KDELR3, KIF20A, KIF2A, LCT, LDHA, LDHC, LHPP, LHX9, MDH1, MDH2, ME1, ME2, MED24, MERTK, MET, MIF, MIOX, MPI, MXI1, NANP, NASP, NDST3, NDUFV3, NOL3, NSDHL, NT5E, P4HA1, P4HA2, PAM, PAXIP1, PC, PDK3, PFKFB1, PFKP, PGAM1, PGAM2, PGK1, PGLS, PGM2, PHKA2, PKM, PKP2, PLOD1, PLOD2, PMM2, POLR3K, PPFIA4, PPIA, PPP2CB, PRPS1, PSMC4, PYGB, PYGL, QSOX1, RARS1, RBCK1, RPE, RRAGD, SAP30, SDC1, SDC2, SDC3, SDHC, SLC16A3, SLC25A10, SLC25A13, SLC35A3, SLC37A4, SOD1, SOX9, SPAG4, SRD5A3, STC1, STC2, STMN1, TALDO1, TFF3, TGFA, TGFBI, TKTL1, TPBG, TPI1, TPST1, TXN, UGP2, VCAN, VEGFA, VLDLR, XYLT2, ZNF292

Column: 41598_2025_85366_MOESM6_ESM.xlsx-glycolysis-AKR1A1
Genes (61): ACSS1, ACSS2, ADH1A, ADH1B, ADH1C, ADH4, ADH5, ADH6, ADH7, ALDH1A3, ALDH1B1, ALDH2, ALDH3A1, ALDH3A2, ALDH3B1, ALDH3B2, ALDH7A1, ALDH9A1, ALDOA, ALDOB, ALDOC, BPGM, DLAT, DLD, ENO1, ENO2, ENO3, FBP1, FBP2, G6PC1, G6PC2, GALM, GAPDH, GCK, GPI, HK1, HK2, HK3, LDHA, LDHAL6A, LDHAL6B, LDHB, LDHC, PCK1, PCK2, PDHA1, PDHA2, PDHB, PFKL, PFKM, PFKP, PGAM1, PGAM2, PGAM4, PGK1, PGK2, PGM1, PGM2, PKLR, PKM, TPI1

Column: 41598_2025_85366_MOESM6_ESM.xlsx-PPP-Unnamed_0
Genes (27): ALDOA, ALDOB, ALDOC, DERA, FBP1, FBP2, G6PD, GPI, H6PD, PFKL, PFKM, PFKP, PGD, PGLS, PGM1, PGM2, PRPS1, PRPS1L1, PRPS2, RBKS, RPE, RPEL1, RPIA, TALDO1, TKT, TKTL1, TKTL2

Column: 41598_2025_85366_MOESM6_ESM.xlsx-Py-Unnamed_0
Genes (40): ACACA, ACACB, ACAT1, ACAT2, ACOT12, ACSS1, ACSS2, ACYP1, ACYP2, AKR1B1, ALDH1B1, ALDH2, ALDH3A2, ALDH7A1, ALDH9A1, DLAT, DLD, GLO1, GRHPR, HAGH, HAGHL, LDHA, LDHAL6A, LDHAL6B, LDHB, LDHC, LDHD, MDH1, MDH2, ME1, ME2, ME3, PC, PCK1, PCK2, PDHA1, PDHA2, PDHB, PKLR, PKM

Column: 41598_2025_85366_MOESM6_ESM.xlsx-OXPH-Unnamed_0
Genes (200): ABCB7, ACAA1, ACAA2, ACADM, ACADSB, ACADVL, ACAT1, ACO2, AFG3L2, AIFM1, ALAS1, ALDH6A1, ATP1B1, ATP5F1A, ATP5F1B, ATP5F1C, ATP5F1D, ATP5F1E, ATP5MC1, ATP5MC2, ATP5MC3, ATP5ME, ATP5MF, ATP5MG, ATP5PB, ATP5PD, ATP5PF, ATP5PO, ATP6AP1, ATP6V0B, ATP6V0C, ATP6V0E1, ATP6V1C1, ATP6V1D, ATP6V1E1, ATP6V1F, ATP6V1G1, ATP6V1H, BAX, BCKDHA, BDH2, CASP7, COX10, COX11, COX15, COX17, COX4I1, COX5A, COX5B, COX6A1, COX6B1, COX6C, COX7A2, COX7A2L, COX7B, COX7C, COX8A, COXFA4, CPT1A, CS, CYB5A, CYB5R3, CYC1, CYCS, DECR1, DLAT, DLD, DLST, ECH1, ECHS1, ECI1, ETFA, ETFB, ETFDH, FDX1, FH, FXN, GLUD1, GOT2, GPI, GPX4, GRPEL1, HADHA, HADHB, HCCS, HSD17B10, HSPA9, HTRA2, IDH1, IDH2, IDH3A, IDH3B, IDH3G, IMMT, ISCA1, ISCU, LDHA, LDHB, LRPPRC, MAOB, MDH1, MDH2, MFN2, MGST3, MPC1, MRPL11, MRPL15, MRPL34, MRPL35, MRPS11, MRPS12, MRPS15, MRPS22, MRPS30, MTRF1, MTRR, MTX2, NDUFA1, NDUFA2, NDUFA3, NDUFA5, NDUFA6, NDUFA7, NDUFA8, NDUFA9, NDUFAB1, NDUFB1, NDUFB2, NDUFB3, NDUFB4, NDUFB5, NDUFB6, NDUFB7, NDUFB8, NDUFC1, NDUFC2, NDUFS1, NDUFS2, NDUFS3, NDUFS4, NDUFS6, NDUFS7, NDUFS8, NDUFV1, NDUFV2, NNT, NQO2, OAT, OGDH, OPA1, OXA1L, PDHA1, PDHB, PDHX, PDK4, PDP1, PHB2, PHYH, PMPCA, POLR2F, POR, PRDX3, RETSAT, RHOT1, RHOT2, SDHA, SDHB, SDHC, SDHD, SLC25A11, SLC25A12, SLC25A20, SLC25A3, SLC25A4, SLC25A5, SLC25A6, SUCLA2, SUCLG1, SUPV3L1, SURF1, TCIRG1, TIMM10, TIMM13, TIMM17A, TIMM50, TIMM8B, TIMM9, TOMM22, TOMM70, UQCR10, UQCR11, UQCRB, UQCRC1, UQCRC2, UQCRFS1, UQCRH, UQCRQ, VDAC1, VDAC2, VDAC3

Column: 41598_2025_85366_MOESM6_ESM.xlsx-OXPH-Unnamed_1
Genes (129): ATP12A, ATP4A, ATP4B, ATP5F1A, ATP5F1B, ATP5F1C, ATP5F1D, ATP5F1E, ATP5MC1, ATP5MC2, ATP5MC3, ATP5ME, ATP5MF, ATP5MG, ATP5PB, ATP5PD, ATP5PF, ATP5PO, ATP6AP1, ATP6V0A1, ATP6V0A2, ATP6V0A4, ATP6V0B, ATP6V0C, ATP6V0D1, ATP6V0D2, ATP6V0E1, ATP6V0E2, ATP6V1A, ATP6V1B1, ATP6V1B2, ATP6V1C1, ATP6V1C2, ATP6V1D, ATP6V1E1, ATP6V1E2, ATP6V1F, ATP6V1G1, ATP6V1G2, ATP6V1G3, ATP6V1H, COX10, COX11, COX15, COX17, COX4I1, COX4I2, COX5A, COX5B, COX6A1, COX6A2, COX6B1, COX6B2, COX6C, COX7A1, COX7A2, COX7A2L, COX7B, COX7B2, COX7C, COX8A, COX8C, COXFA4, COXFA4L2, CYC1, LHPP, MT-ATP6, MT-ATP8, MT-CO1, MT-CO2, MT-CO3, MT-CYB, MT-ND1, MT-ND2, MT-ND3, MT-ND4, MT-ND4L, MT-ND5, MT-ND6, NDUFA1, NDUFA10, NDUFA11, NDUFA2, NDUFA3, NDUFA5, NDUFA6, NDUFA7, NDUFA8, NDUFA9, NDUFAB1, NDUFB1, NDUFB10, NDUFB2, NDUFB3, NDUFB4, NDUFB5, NDUFB6, NDUFB7, NDUFB8, NDUFB9, NDUFC1, NDUFC2, NDUFS1, NDUFS2, NDUFS3, NDUFS4, NDUFS5, NDUFS6, NDUFS7, NDUFS8, NDUFV1, NDUFV2, NDUFV3, PPA1, PPA2, SDHA, SDHB, SDHC, SDHD, TCIRG1, UQCR10, UQCR11, UQCRB, UQCRC1, UQCRC2, UQCRFS1, UQCRH, UQCRHL, UQCRQ

Column: 41598_2025_85366_MOESM6_ESM.xlsx-TCA-Unnamed_0
Genes (30): ACLY, ACO1, ACO2, CS, DLAT, DLD, DLST, FH, IDH1, IDH2, IDH3A, IDH3B, IDH3G, MDH1, MDH2, OGDH, OGDHL, PC, PCK1, PCK2, PDHA1, PDHA2, PDHB, SDHA, SDHB, SDHC, SDHD, SUCLA2, SUCLG1, SUCLG2

Column: 41598_2025_85366_MOESM6_ESM.xlsx-Cyst_Meth-Unnamed_0
Genes (34): ADI1, AHCY, AHCYL1, AHCYL2, AMD1, APIP, BHMT, CBS, CDO1, CTH, DNMT1, DNMT3A, DNMT3B, DNMT3L, ENOPH1, GOT1, GOT2, IL4I1, LDHA, LDHAL6A, LDHAL6B, LDHB, LDHC, MAT1A, MAT2A, MAT2B, MPST, MTAP, MTR, SDS, SMS, SRM, TAT, TRDMT1

Column: 41598_2025_85366_MOESM6_ESM.xlsx-GSH-Unnamed_0; 41598_2025_85366_MOESM6_ESM.xlsx-GSH-Unnamed_1
Genes (50): ANPEP, G6PD, GCLC, GCLM, GGCT, GGT1, GGT5, GGT6, GGT7, GPX1, GPX2, GPX3, GPX4, GPX5, GPX6, GPX7, GSR, GSS, GSTA1, GSTA2, GSTA3, GSTA4, GSTA5, GSTK1, GSTM1, GSTM2, GSTM3, GSTM4, GSTM5, GSTO1, GSTO2, GSTP1, GSTT1, GSTT2, GSTZ1, IDH1, IDH2, LAP3, MGST1, MGST2, MGST3, ODC1, OPLAH, PGD, RRM1, RRM2, RRM2B, SMS, SRM, TXNDC12

Column: 41598_2025_85366_MOESM6_ESM.xlsx-Ser_Glys_Thr-Unnamed_0
Genes (31): AGXT, AGXT2, ALAS1, ALAS2, AMT, AOC2, AOC3, BHMT, CBS, CHDH, CTH, DAO, DLD, DMGDH, GAMT, GATM, GCAT, GLDC, GLYCTK, GNMT, MAOA, MAOB, PHGDH, PIPOX, PSAT1, PSPH, SARDH, SDS, SHMT1, SHMT2, SRR

Column: 41598_2025_85366_MOESM6_ESM.xlsx-Purine-Unnamed_0
Genes (159): ADA, ADCY1, ADCY10, ADCY2, ADCY3, ADCY4, ADCY5, ADCY6, ADCY7, ADCY8, ADCY9, ADK, ADPRM, ADSL, ADSS1, ADSS2, AK1, AK2, AK4, AK5, AK7, ALLC, AMPD1, AMPD2, AMPD3, APRT, ATIC, CANT1, DCK, DGUOK, ENPP1, ENPP3, ENTPD1, ENTPD2, ENTPD3, ENTPD4, ENTPD5, ENTPD6, ENTPD8, FHIT, GART, GDA, GMPR, GMPR2, GMPS, GUCY1A1, GUCY1A2, GUCY1B1, GUCY2C, GUCY2D, GUCY2F, GUK1, HPRT1, IMPDH1, IMPDH2, ITPA, NME1, NME1-NME2, NME2, NME3, NME4, NME5, NME6, NME7, NPR1, NPR2, NT5C, NT5C1A, NT5C1B, NT5C2, NT5C3A, NT5E, NT5M, NUDT2, NUDT5, NUDT9, PAICS, PAPSS1, PAPSS2, PDE10A, PDE11A, PDE1A, PDE1B, PDE1C, PDE2A, PDE3A, PDE3B, PDE4A, PDE4B, PDE4C, PDE4D, PDE5A, PDE6A, PDE6B, PDE6C, PDE6D, PDE6G, PDE6H, PDE7A, PDE7B, PDE8A, PDE8B, PDE9A, PFAS, PKLR, PKM, PNP, PNPT1, POLA1, POLA2, POLD1, POLD2, POLD3, POLD4, POLE, POLE2, POLE3, POLE4, POLR1A, POLR1B, POLR1C, POLR1D, POLR1E, POLR1H, POLR2A, POLR2B, POLR2C, POLR2D, POLR2E, POLR2F, POLR2G, POLR2H, POLR2I, POLR2J, POLR2J2, POLR2J3, POLR2K, POLR2L, POLR3A, POLR3B, POLR3C, POLR3D, POLR3F, POLR3G, POLR3GL, POLR3H, POLR3K, PPAT, PRIM1, PRIM2, PRPS1, PRPS1L1, PRPS2, PRUNE1, RRM1, RRM2, RRM2B, URAD, XDH

Column: 41598_2025_85366_MOESM6_ESM.xlsx-Pyrimidine-NME6
Genes (97): AK3, CAD, CANT1, CDA, CMPK1, CMPK2, CTPS1, CTPS2, DCK, DCTD, DHODH, DPYD, DPYS, DTYMK, DUT, ENTPD1, ENTPD3, ENTPD4, ENTPD5, ENTPD6, ENTPD8, ITPA, NME1, NME1-NME2, NME2, NME3, NME4, NME5, NME7, NT5C, NT5C1A, NT5C1B, NT5C2, NT5C3A, NT5E, NT5M, NUDT2, PNP, PNPT1, POLA1, POLA2, POLD1, POLD2, POLD3, POLD4, POLE, POLE2, POLE3, POLE4, POLR1A, POLR1B, POLR1C, POLR1D, POLR1E, POLR1H, POLR2A, POLR2B, POLR2C, POLR2D, POLR2E, POLR2F, POLR2G, POLR2H, POLR2I, POLR2J, POLR2J2, POLR2J3, POLR2K, POLR2L, POLR3A, POLR3B, POLR3C, POLR3D, POLR3F, POLR3G, POLR3GL, POLR3H, POLR3K, PRIM1, PRIM2, RRM1, RRM2, RRM2B, TK1, TK2, TXNRD1, TXNRD2, TYMP, TYMS, UCK1, UCK2, UCKL1, UMPS, UPB1, UPP1, UPP2, UPRT

Column: 41598_2025_85366_MOESM6_ESM.xlsx-AA-Unnamed_0
Genes (6): ACADM, ALDH7A1, ALDH9A1, BBOX1, CHDH, TMLHE

Column: 41598_2025_85366_MOESM6_ESM.xlsx-AA-METABOLIC
Genes (290): AADAT, AARS1, AARS2, AARSD1, AASDH, AASDHPPT, AASS, ABAT, ACAD8, ACADSB, ACAT1, ACCS, ACCSL, ACMSD, ACY1, ADHFE1, ADI1, ADSS1, ADSS2, AFMID, AGMAT, AGXT, AGXT2, ALDH18A1, ALDH1A1, ALDH4A1, ALDH5A1, ALDH6A1, ALDH8A1, AMDHD1, AMT, APIP, ARG1, ARG2, ARHGAP11B, ART4, ASL, ASNS, ASNSD1, ASPA, ASPG, ASPNAT, ASRGL1, ASS1, ATCAY, ATF4, ATP2B4, ATP7A, AUH, AZIN1, AZIN2, BAAT, BCAT1, BCAT2, BCKDHA, BCKDHB, BCKDK, BHMT, BHMT2, BLMH, BPHL, CAD, CARNMT1, CARNS1, CARS1, CARS2, CBS, CDO1, CLN3, CPS1, CRYM, CSAD, CTH, CTNS, CTPS1, CTPS2, DALRD3, DAO, DARS1, DARS2, DBT, DCT, DDAH1, DDAH2, DDC, DDO, DGLUCY, DHFR, DHFR2, DIO1, DLD, DLST, DPEP1, DPYD, EARS2, ECHS1, ENOPH1, ENOSF1, EPRS1, ETFA, ETFB, FAH, FARS2, FARSA, FARSB, FN3K, FPGS, FTCD, GAD1, GAD2, GARS1, GART, GATB, GATC, GCAT, GCDH, GCLC, GCLM, GCSH, GFPT1, GFPT2, GGT1, GGT5, GLDC, GLS, GLS2, GLUD1, GLUD2, GLUL, GLYAT, GLYATL1, GLYATL1B, GMPS, GNMT, GOT1, GOT1L1, GOT2, GPT, GPT2, GSS, GSTZ1, HAAO, HACL2, HAL, HAO1, HARS1, HARS2, HDC, HGD, HIBADH, HIBCH, HMGCL, HMGCLL1, HNF4A, HNMT, HOGA1, HPD, HPDL, HSD17B10, HYKK, IARS1, IARS2, ICMT, IDO1, IDO2, IL4I1, INS, IVD, IYD, KARS1, KMO, KYAT1, KYAT3, KYNU, LARS1, LARS2, LGSN, LOC102724560, LRRC47, MARS1, MARS2, MAT1A, MCCC1, MCCC2, MECP2, MMUT, MPST, MRI1, MSRA, MTAP, MTHFD1, MTHFD2L, MTHFR, MTHFS, MTR, MTRR, NAGS, NARS1, NARS2, NDP, NIT2, NOS1, NOS2, NOS3, NOX4, NOXRED1, NR1H4, OAT, OCA2, ODC1, OTC, PAH, PARK7, PARS2, PCBD1, PCBD2, PCCA, PCCB, PEPD, PFAS, PHGDH, PIPOX, PLOD2, PLOD3, PM20D1, PPAT, PRODH, PRODH2, PSAT1, PSPH, PTS, PYCR1, PYCR2, PYCR3, QARS1, QDPR, QRSL1, RARS1, RARS2, RIDA, RIMKLA, RIMKLB, SARDH, SARS1, SARS2, SCLY, SDS, SDSL, SEPHS1, SEPHS2, SERINC3, SERINC5, SHMT1, SHMT2, SIRT4, SLC16A2, SLC1A3, SLC25A12, SLC25A13, SLC25A2, SLC25A21, SLC25A44, SLC38A1, SLC39A8, SLC45A2, SLC7A11, SLC7A7, SMS, SRR, TARS1, TARS2, TARS3, TAT, TDO2, TH, THAP4, THNSL2, TPH1, TPH2, TTC36, TYR, UCP2, UPB1, UROC1, VARS1, VARS2, WARS1, WARS2, YARS1, YARS2

Column: 41598_2025_85366_MOESM6_ESM.xlsx-FA-Unnamed_0
Genes (42): ACAA1, ACAA2, ACADL, ACADM, ACADS, ACADSB, ACADVL, ACAT1, ACAT2, ACOX1, ACOX3, ACSL1, ACSL3, ACSL4, ACSL5, ACSL6, ADH1A, ADH1B, ADH1C, ADH4, ADH5, ADH6, ADH7, ALDH1B1, ALDH2, ALDH3A2, ALDH7A1, ALDH9A1, CPT1A, CPT1B, CPT1C, CPT2, CYP4A11, CYP4A22, ECHS1, ECI1, ECI2, EHHADH, GCDH, HADH, HADHA, HADHB

Column: 41598_2025_85366_MOESM6_ESM.xlsx-FA-Unnamed_1
Genes (157): AADAT, ACAA1, ACAA2, ACADL, ACADM, ACADS, ACADVL, ACAT2, ACO2, ACOT2, ACOT8, ACOX1, ACSL1, ACSL4, ACSL5, ACSM3, ACSS1, ADH1C, ADH7, ADIPOR2, ADSL, ALAD, ALDH1A1, ALDH3A1, ALDH3A2, ALDH9A1, ALDOA, AOC3, APEX1, AQP7, AUH, BCKDHB, BLVRA, BMPR1B, BPHL, CA2, CA4, CA6, CBR1, CBR3, CD1D, CD36, CEL, CIDEA, CPOX, CPT1A, CPT2, CRAT, CRYZ, CYP1A1, CYP4A11, CYP4A22, D2HGDH, DECR1, DHCR24, DLD, DLST, ECH1, ECHS1, ECI1, ECI2, EHHADH, ELOVL5, ENO2, ENO3, EPHX1, ERP29, ETFDH, FABP1, FABP2, FASN, FH, FMO1, G0S2, GABARAPL1, GAD2, GAPDHS, GCDH, GLUL, GPD1, GPD2, GRHPR, GSTZ1, H2AZ1, HADH, HADHB, HAO2, HCCS, HIBCH, HMGCL, HMGCS1, HMGCS2, HPGD, HSD17B10, HSD17B11, HSD17B4, HSD17B7, HSDL2, HSP90AA1, HSPH1, IDH1, IDH3B, IDH3G, IDI1, IL4I1, INMT, KMT5A, LDHA, LGALS1, LTC4S, MAOA, MCEE, MDH1, MDH2, ME1, METAP1, MGLL, MIF, MIX23, MLYCD, NBN, NCAPH2, NSDHL, NTHL1, ODC1, OSTC, PCBD1, PDHA1, PDHB, PPARA, PRDX6, PSME1, PTPRG, PTS, RAP1GDS1, RDH11, RDH16, REEP6, RETSAT, S100A10, SDHA, SDHC, SDHD, SERINC1, SLC22A5, SMS, SUCLA2, SUCLG1, SUCLG2, TDO2, TP53INP2, UBE2L6, UGDH, UROD, UROS, VNN1, YWHAH

Column: 41598_2025_85366_MOESM6_ESM.xlsx-Folate-Unnamed_0
Genes (11): ALPG, ALPI, ALPL, ALPP, DHFR, FPGS, GCH1, GGH, PTS, QDPR, SPR

Column: 41598_2025_85366_MOESM6_ESM.xlsx-V_L_ILe-Unnamed_0
Genes (11): BCAT1, BCAT2, IARS1, IARS2, LARS1, LARS2, PDHA1, PDHA2, PDHB, VARS1, VARS2
